Source: Rummagene, which extracts columns of genes from supplementary tables. Genes are given as human symbols even where the study used another organism, and not in the table's order.

Genes (5): ANXA5, GSTA2, PEBP1, S100A8, VSX2
Column: ijms-14-08271.nxml--Protein
Caption: healthy tissue. Protein different expression between tumoral and normal ovarian tissue is presented in **Table 3**  Modification in protein expression in tissue and interstitial fluidANXA5PEBPGSTA2LEG3S100A8RET1

Paper: PMC3645742
